Paper: PMC5554452
Gene lists read by software from the paper's tables and supplementary files (Rummagene). Names were converted to human gene symbols, whatever the organism studied; row order is not kept.

Column: v1.xml-Table_2-Gene_name
Genes (14): PPFIBP2, RNF39, S1PR1, RASA3, ZNF497, EDF1, MT1M, UCK1, TNR, RAB23, HOXD3, OPRD1, ARHGAP30, CACNG8
